Source: Rummagene, which extracts columns of genes from supplementary tables. Genes are given as human symbols even where the study used another organism, and not in the table's order.

Genes (8): SCN2A HTRA1 APOA1 CLU HBB H4C14 ALB APOA4
Column: 13028_2014_50_MOESM2_ESM.docx-0-Gene_symbol

Genes (9): HBB APOA4 SCN2A COL6A3 APOA1 ALB H4C14 VIM BGN
Column: 13028_2014_50_MOESM3_ESM.docx-0-Gene_symbol

Paper: PMC4223893
